Paper: PMC3236576
Source: Rummagene, which extracts columns of genes from supplementary tables. Genes are given as human symbols even where the study used another organism, and not in the table's order.

Column: JBB2011-172965.nxml--Unnamed_0
Genes (5): CD83 CD86 CD40 ICAM1 CD80
